Paper: PMC6676100
Gene lists read by software from the paper's tables and supplementary files (Rummagene). Names were converted to human gene symbols, whatever the organism studied; row order is not kept.

Column: CAS-110-2558-s001.docx-0-For_qRT-PCR
Caption: All the data were measured in triplicate. All primer sequences are listed in Table **S1**  Click here for additional data file
Genes (15): GAPDH THY1 EPO VEGFA EGF ANGPT2 SLIT2 PROM1 ANGPT1 THBS1 FUT4 STAT5A PTGS2 CCR2 DLL4
